Paper: PMC8038998
Source: Rummagene, which extracts columns of genes from supplementary tables. Genes are given as human symbols even where the study used another organism, and not in the table's order.

Column: 18_2020_3734_MOESM1_ESM.docx-2-Gene_Name
Caption: Supplementary file1 (DOCX 5468 KB)
Genes (13): AP3B1 TBC1D15 EXOC6B EPS15L1 GGA1 CLTC AP1B1 SEC22B DNAJC13 VPS35 PICALM CLTB CLINT1
